Gene lists read by software from the paper's tables and supplementary files (Rummagene). Names were converted to human gene symbols, whatever the organism studied; row order is not kept.

Genes (63): MKI67, ILF3, INCENP, GRM4, GSK3B, CSRP3, ITGB5, RPS7, CAMLG, NID2, RPL26, PTMA, KRT15, RPS25, COX15, IL2RA, BIRC5, PIGF, GRIA2, TSNAX, ACP2, MAP4K3, DUSP3, RPS13, KCNMA1, RARB, CLCN3, CCNA2, E2F3, CDK3, KRT10, BLM, LCN2, TMPO, RPL34, MEP1B, CDC6, POU2F1, ACTN3, DMC1, DTNA, SIPA1, EPHX1, PMS2, EIF5A, RNF7, ASPA, RPL17, PTPA, CD209, H2AX, ARHGEF9, SH3GL1, RARG, NFATC1, EMD, HOXA10, SDF2, MAML1, SRSF2, NTF3, NFAT5, FBLN5
Column: 1752-0509-4-151-S1.DOC-0-Wang_dataset_1
Caption: patients labelled non-metastatic and metastatic. We used the method proposed by Taylor et al. [**1**]  Additional file 1Supplemental Tables. This file contains Tables S1-S3. Table S1 Two hub protein lists separately identified from Wang and Desmedt datasets. Table S2 List of 26 common KEGG pathways. Table S3 POT and POT-e scores for five breast cancer datasets  Click here for file

Genes (71): XRCC1, CDC6, ATM, PSMC6, GRPR, NDUFS3, ADH7, CDC45, RPS29, CAD, S100B, GALT, TMOD2, LMNA, S100A13, GTF2A1, CDC20, CHN2, MCM7, SCN4A, IL6R, BIRC5, MCM6, ORC6, CDKN2B, MAP2K7, BUB1B, TSHR, MFAP2, DDB1, HSPE1, RPL9, CDH7, ESR2, GADD45G, LGALS8, RBBP8, PLD2, LMNB1, ZNF85, RHAG, RARG, VAMP1, CASP3, GTF2H1, KLF5, GYS1, EIF4A2, CARS1, CDC25A, GLRX, MAPT, MCM2, CBLC, RRM2, PSD, BBC3, CDC25C, GDF9, AP3B2, YWHAQ, COL18A1, TMF1, RRM1, MCM5, CCNB2, RPS17, SLC34A1, CCNB1, LIG4, PAH
Column: 1752-0509-4-151-S1.DOC-0-Desmedt_dataset_1

Paper: PMC2990745
